Paper: PMC7612091
Gene lists read by software from the paper's tables and supplementary files (Rummagene). Names were converted to human gene symbols, whatever the organism studied; row order is not kept.

Column: v1.xml-Extended_Data_Table_2-Nearest_Subunit
Genes (9): MT-ND3, MT-ND6, NDUFS2, MT-ND4, MT-ND2, NDUFS7, MT-ND1, MT-ND4L, MT-ND5
